Paper: PMC8376134
Source: Rummagene, which extracts columns of genes from supplementary tables. Genes are given as human symbols even where the study used another organism, and not in the table's order.

Column: PSP4-10-953-s003.xlsx-In_Vitro_-_Met_Substrate-Unnamed_3
Caption: EL was also found to inhibit in vitro CYP3A4, CYP2C9, and various UGTs (see **Supplementary Data**)  Supplementary Material  Click here for additional data file
Genes (8): UGT1A1, UGT1A3, UGT1A7, UGT1A8, UGT1A9, UGT2B15, UGT2B17, UGT2B7

Column: PSP4-10-953-s003.xlsx-In_Vitro_-_Met_Precipitant-Unnamed_4
Caption: EL was also found to inhibit in vitro CYP3A4, CYP2C9, and various UGTs (see **Supplementary Data**)  Supplementary Material  Click here for additional data file
Genes (18): AKR1B1, AKR1B10, CBR1, CES2, CYP1A2, CYP2A6, CYP2B6, CYP2C19, CYP2C8, CYP2C9, CYP2D6, CYP2E1, CYP3A4, CYP3A5, SLC35A2, UGT1A1, UGT1A9, UGT2B7
